Gene lists read by software from the paper's tables and supplementary files (Rummagene). Names were converted to human gene symbols, whatever the organism studied; row order is not kept.

Genes (14): ADGRG4 ARSF CCNQ COL4A6 CT83 FATE1 FRMD7 GUCY2F HDAC8 HS6ST2 MAGIX MAP3K15 PRR32 SLC25A43
Column: mp2014193a.nxml--Gene
Caption: of the index patients had been prescreened for different (per case) known XLID genes.2, 2**3**  Potentially non-XLID causing recurrent and non-recurrent transcript and protein truncating variants identified in the screen and not present in controls (dbSNP 135, 1000 Genomes Project, 200 Danish exomes, NHLBI Exome Sequencing Project (ESP6500, Exome Variant Server))ARSFCOL4A6CXorf61CXorf64FAM58AFATE1FRMD7GPR112GUCY2FHDAC8HS6ST2MAGIXMAP3K15SLC25A43

Paper: PMC5414091
